Paper: PMC8941210
Gene lists read by software from the paper's tables and supplementary files (Rummagene). Names were converted to human gene symbols, whatever the organism studied; row order is not kept.

Column: mmc1.xlsx-shRNA_RNA-seq-Unnamed_1
Caption: Supplemental Tables S1 and S2
Genes (253): AARS1 AATF ABCF1 ACO1 ADAR AGGF1 AGO1 AGO2 AGO3 AKAP1 AKAP8 AKAP8L APOBEC3C AQR ASCC1 ATP5F1C AUH BCCIP BCLAF1 BOP1 BUD13 CALR CCAR1 CCAR2 CCDC124 CEBPZ CELF1 CIRBP CKAP4 CNOT7 CNOT8 CPEB4 CPSF6 CPSF7 CSTF2 CSTF2T DAZAP1 DDX1 DDX19B DDX21 DDX24 DDX27 DDX28 DDX3X DDX47 DDX5 DDX51 DDX52 DDX55 DDX59 DDX6 DHX30 DKC1 DNAJC2 DNAJC21 DROSHA EEF2 EFTUD2 EIF2S1 EIF2S2 EIF3A EIF3D EIF3G EIF4A3 EIF4B EIF4G1 EIF4G2 ESF1 ETF1 EWSR1 EXOSC9 FAM120A FASTKD1 FASTKD2 FASTKD4 FIP1L1 FKBP4 FMR1 FTO FUBP3 FUS FXR1 FXR2 G3BP1 G3BP2 GEMIN5 GLRX3 GPKOW GRSF1 GRWD1 GTF2F1 HDGF HLTF HNRNPA0 HNRNPA1 HNRNPA2B1 HNRNPAB HNRNPC HNRNPD HNRNPF HNRNPK HNRNPL HNRNPLL HNRNPM HNRNPU HNRNPUL1 HSPD1 IGF2BP1 IGF2BP2 IGF2BP3 ILF2 ILF3 KHDRBS1 KHSRP KIF1C KRR1 LARP4 LARP7 LIN28B LSM11 MAGOH MAK16 MARK2 MATR3 MBNL1 METAP2 MSI2 MTPAP NAA15 NCBP2 NELFE NFX1 NIP7 NKRF NOL12 NONO NPM1 NSUN2 NUFIP2 NUP35 NUSAP1 PA2G4 PABPC1 PABPC4 PABPN1 PAPOLA PARN PCBP1 PCBP2 PES1 PHF6 PKM PNPT1 POLR2G PPIG PPIL4 PPP1R8 PRPF4 PRPF6 PRPF8 PSIP1 PTBP1 PUF60 PUM1 PUM2 PUS1 QKI RACK1 RAVER1 RBFOX2 RBM15 RBM17 RBM22 RBM25 RBM27 RBM3 RBM34 RBM39 RBM47 RCC2 RECQL RO60 RPL23A RPLP0 RPS10 RPS19 RPS2 RPS3A RPS5 RRP9 RTF1 SAFB2 SART3 SBDS SERBP1 SF1 SF3A3 SF3B1 SF3B4 SFPQ SLBP SLTM SMN1 SMNDC1 SND1 SNRNP200 SNRNP70 SRFBP1 SRP68 SRPK2 SRSF1 SRSF3 SRSF5 SRSF7 SRSF9 SSB SSRP1 STAU1 STIP1 SUB1 SUCLG1 SUGP2 SUPT6H SUPV3L1 TAF15 TARDBP TFIP11 TIA1 TIAL1 TRA2A TRIM56 TRIP6 TUFM U2AF1 U2AF2 UBE2L3 UCHL5 UPF1 UPF2 UTP18 UTP3 WDR3 WDR43 WRN XPO5 XRCC5 XRCC6 XRN2 YBX3 YTHDC2 ZC3H8 ZNF622 ZRANB2
